Paper: PMC6759923
Source: Rummagene, which extracts columns of genes from supplementary tables. Genes are given as human symbols even where the study used another organism, and not in the table's order.

Column: fgene-10-00831.nxml--OS_positively_correlated_genes
Caption: than that of patients with low expression levels of those genes (P < 0.0001) (**Table 6**)  The prognostic roles of single metabolism associated gene in astrocytomaLow expressionRAF1RETEGFRTIGARERBB2FGFR1GCKPGAM4MAPK3PGAM1IDH1PTENLDHAG6PDPDHBPKMAKT3PIK3R1
Genes (9): PGAM1, PIK3R1, RAF1, PGAM4, PDHB, MAPK3, AKT3, RET, PTEN

Column: fgene-10-00831.nxml--Unnamed_3
Genes (9): GCK, G6PD, LDHA, TIGAR, PKM, EGFR, FGFR1, ERBB2, IDH1

Column: fgene-10-00831.nxml--Gene_name
Genes (18): EGFR, PDHB, PGAM1, TIGAR, G6PD, PTEN, GCK, IDH1, AKT3, LDHA, RET, PKM, FGFR1, PIK3R1, MAPK3, RAF1, PGAM4, ERBB2

Column: Table_1.docx-0-Discrepancy_genes
Caption: demonstrated that 45 metabolism-associated genes were differentially expressed among the histological types (Figure 2B, **Supplementary Table 1**)  Click here for additional data file
Genes (44): IDH1, PGAM4, NRAS, RET, PFKP, MTOR, AKT2, FGFR3, MAP2K1, PIK3CB, PDHA1, LDHA, SLC7A5, SLC16A3, PFKM, HK1, GLS, GCK, PKM, GLS2, SLC1A5, PFKL, G6PD, EGFR, PIK3R3, PIK3CA, KIT, PIK3R2, FGFR2, PDHB, PIK3CD, ERBB2, FLT3, AKT3, SLC2A2, PDK1, SIRT3, PIK3R1, NTRK3, HK2, FGFR1, PGAM1, PTEN, PGAM2

Column: Table_1.docx-1-Discrepancy_genes
Caption: demonstrated that 45 metabolism-associated genes were differentially expressed among the histological types (Figure 2B, **Supplementary Table 1**)  Click here for additional data file
Genes (11): RAF1, PGAM1, RET, PKM, AKT3, FGFR1, PTEN, ERBB2, G6PD, PGAM4, LDHA
